Paper: PMC9823149
Gene lists read by software from the paper's tables and supplementary files (Rummagene). Names were converted to human gene symbols, whatever the organism studied; row order is not kept.

Column: mmc2.xlsx-Sheet1-Supplementary_Table2_Upstream_prediction_by_ingenuity_pathway_analysis_of_EL4_tumors_treated_with_PD1_andtibody_and_or_chidamide
Caption: Supplementary Table S2
Genes (887): A4GALT ABCA1 ABCA4 ABCB1 ABCB4 ABCB6 ABCC1 ABCD1 ABCG1 ACKR2 ACSL4 ACVR1C ADA ADAM10 ADAM12 ADAM8 ADAMTS12 ADAMTS18 ADCYAP1 ADGRF5 ADIPOQ ADORA2A ADORA2B ADORA3 ADRB3 AEBP1 AGER AGPAT2 AGT AGTR1 AHR AIM2 AIP AIRE ALDH1A1 ALOX15 ALOX5 AMACR AMBP ANKRD17 ANXA1 APC APOE AR ARHGAP21 ARRB1 ARRB2 ASXL1 ATF1 ATF3 ATG5 AXL B2M B4GALNT1 B4GALT1 BACH2 BAK1 BATF BAX BCAP31 BCL11B BCL2L11 BCL3 BCL6 BHLHE40 BID BIRC3 BLVRA BMAL1 BMP10 BPIFA1 BRD2 BSCL2 BTNL2 C1QA C1QTNF12 C3 C3AR1 C5 C5AR1 C5AR2 CAMK4 CAPN1 CARD11 CARD9 CARM1 CASP1 CASP4 CASP8 CASR CBFA2T3 CBFB CBL CCDC88A CCL11 CCL21 CCL22 CCL3L3 CCL5 CCNC CCR1 CCR2 CCR3 CCR5 CCR6 CD14 CD163 CD2 CD200 CD244 CD274 CD28 CD36 CD4 CD40 CD40LG CD44 CD47 CD5L CD69 CD80 CD93 CDKN2A CEBPA CEBPB CEBPD CEBPE CFB CFTR CGAS CHRNA7 CHUK CIDEC CISH CITED2 CLEC10A CLEC12A CLEC4E CLEC4G CLEC7A CLUH CMKLR1 CNOT3 CNR1 CNR2 COLEC12 COP1 COX4I1 CPT2 CR1L CREBBP CRKL CRY1 CRY2 CSF1 CSF1R CSF2 CSF3 CTBP1 CTLA4 CTNNB1 CTSB CTSC CTTN CX3CL1 CXCL10 CXCL12 CXCL2 CXCL3 CXCR2 CXCR3 CXCR4 CYB5R4 CYBB CYLD CYP19A1 CYP27B1 DCTN4 DEF6 DGAT1 DGCR8 DICER1 DIO1 DIO2 DIO3 DMD DMP1 DMRT1 DNASE2 DNMT1 DNMT3A DNMT3B DNMT3L DOCK8 DPP4 DRD2 DSCAM DUSP1 DUSP11 DUSP5 DYSF EBF1 EBI3 EEF1D EGR2 EHMT2 EIF2AK2 EIF2B5 EIF2S1 EIF4E EIF4EBP1 EIF4EBP2 ELAVL1 ELF4 ELOVL2 ELOVL3 ENPP2 EOMES EP300 EPAS1 ERCC2 ERFE ESR1 ESR2 ETS1 ETS2 ETV5 EXT1 EZH2 F2 F2RL1 F3 FA2H FABP4 FADD FAM120B FAS FASLG FASN FBXW7 FCER1A FCGR2A FCGR2B FECH FEM1A FEV FFAR4 FGA FGF21 FGG FHL2 FKBP5 FLT3 FLT3LG FOS FOXA2 FOXH1 FOXO1 FOXP3 FREM1 FREM2 FST FSTL1 FUT8 FYN FZD9 G6PC3 GAB1 GAST GATA2 GATA3 GATA4 GATA6 GATAD2A GBP5 GFI1 GHR GIPR GLI1 GLI2 GLIS2 GNAI2 GNAQ GNAZ GNB1 GNB2 GNPAT GPAT3 GPBAR1 GPR132 GPR37 GPR84 GRHL2 GRIP1 GSK3B GSR GSTP1 HDAC1 HDAC2 HDAC3 HIF1A HLA-A HMG20A HMGXB4 HMOX1 HNF1A HNF4A HNRNPU HOXA10 HOXA3 HOXC8 HOXD10 HPGDS HPN HRH3 HSF1 HSP90B1 HSPD1 HTR7 HVCN1 ICAM1 ID2 ID3 IDH1 IFI16 IFIH1 IFIT2 IFNA4 IFNAR1 IFNB1 IFNG IFNGR1 IFNGR2 IFNL3 IFNLR1 IFRD1 IGFBP3 IHH IKBKB IKBKE IKBKG IKZF1 IKZF2 IL10 IL10RA IL11RA IL12A IL12B IL13 IL13RA2 IL15 IL17A IL17C IL17RA IL17RB IL17RD IL18 IL1A IL1B IL1R1 IL1RN IL2 IL21 IL21R IL22 IL23A IL25 IL27 IL27RA IL2RA IL2RG IL33 IL36A IL4 IL4R IL5 IL6 IL9 INSIG1 INSR IRAK1 IRAK3 IRAK4 IRF1 IRF2 IRF3 IRF5 IRF7 IRF8 IRF9 IRS1 ISL1 ITGA1 ITGA9 ITGAM ITGB2 ITGB3 ITK ITPR1 ITPR2 JAK1 JAK2 JAK3 JPH4 JUN JUNB JUND KCNA3 KCNE3 KCNJ10 KCNK9 KDM1A KDM2B KDM4A KDM6B KDR KEAP1 KHSRP KIDINS220 KIT KITLG KLF11 KLF15 KLF2 KLF4 KLF6 KLHL22 KLRB1 KMT2D KRAS KRT17 L2HGDH LAIR1 LAMA5 LATS1 LATS2 LCN2 LCP2 LDB1 LDLR LECT2 LEF1 LEP LEPR LGALS1 LGALS3 LGR4 LGR5 LIF LILRB4 LIPE LPIN1 LPL LRBA LRP1 LRP5 LRP6 LRRC8E LTB4R LTBR LYN LYZ MACROH2A1 MAP2K1 MAP2K2 MAP2K6 MAP3K4 MAP3K5 MAP3K8 MAPK1 MAPK12 MAPK14 MAPK7 MAPK8 MAPK8IP1 MAPK9 MAPKAP1 MAPKAPK2 MARCHF2 MARK2 MAS1 MAVS MCOLN2 MDK MED1 MED13 MED14 MEDAG MEF2A MEF2D MEN1 MERTK MET MEX3A MGLL MIF MKNK1 MLYCD MMP13 MMP2 MMP8 MOG MOGAT1 MRC1 MRTFA MRTFB MSH2 MSR1 MTOR MTTP MUC13 MYD88 MYF6 MYH6 MYOF N4BP1 NBEAL2 NCF1 NCF4 NCOA2 NCOR1 NCR1 NEDD9 NEIL2 NEK6 NEK7 NFAT5 NFATC1 NFATC2 NFE2L2 NFIL3 NFKB1 NFKB2 NFKBIA NFKBIB NFKBIZ NGLY1 NHERF1 NHLH2 NKX2-1 NLRC4 NLRC5 NLRP3 NLRX1 NOD2 NODAL NOS2 NPC1 NPM1 NQO1 NR0B2 NR1H2 NR1H3 NR1H4 NR1I2 NR1I3 NR3C1 NR3C2 NR4A1 NR4A2 NR5A2 NRAS NRG4 NRIP1 NSD2 NTS OGA OGG1 OGT OLFM4 OPA1 OSMR OTULIN P2RX4 P2RX7 P2RY4 P2RY6 PARG PARK7 PARP1 PARP14 PARP2 PAX3 PAX6 PCYT2 PDCD1 PDK1 PDLIM2 PF4 PFKFB3 PGLYRP2 PIAS1 PIAS4 PIK3C3 PIK3CD PIK3CG PIK3R2 PILRA PILRB PLA2G2D PLA2G4A PLA2G6 PLAT PLAU PLCE1 PLCG2 PLK2 PLK4 PML PNPLA2 PNPT1 POLG2 POR POU1F1 POU2AF1 POU2F1 POU2F2 POU4F1 POU5F1 PPARA PPARD PPARG PPARGC1A PPIF PPP2CA PPP3R1 PPP5C PPT1 PRDM1 PRDM16 PRF1 PRKAA2 PRKAG3 PRKCA PRKCB PRKCE PRKCI PRKD1 PRMT1 PROCR PRPF19 PRSS8 PSMB11 PTAFR PTEN PTF1A PTGDR PTGER2 PTGER4 PTGES PTGIR PTGS1 PTGS2 PTH1R PTPN1 PTPN2 PTPN22 PTPN6 PTPRC PTPRE PTPRJ PTX3 QKI RAC2 RAG1 RAG2 RAP1B RARB RARRES2 RB1CC1 RBP4 RBPJ RC3H1 RC3H2 RDH8 RELA RELB RETN RETNLB RGCC RGMB RGS1 RGS10 RGS4 RHBDD3 RIGI RIPK1 RIPK2 RIPK3 RNASEH2B RNASEL RNF152 RNF31 RORA RORC RPS6KB1 RPSA RPTOR RUBCN RUNX1 RXRA RXRB S100A8 S100A9 SAA1 SAMSN1 SARM1 SASH1 SCARA3 SCARA5 SCD SCGB1A1 SDC1 SELE SELL SELP SELPLG SENP3 SERPIND1 SERPINE1 SERPINE2 SFRP1 SFRP5 SGPP1 SH2D1A SH3RF1 SHOX2 SIGIRR SIRPA SIRT1 SIRT2 SIRT4 SLAMF9 SLC12A3 SLC13A1 SLC15A4 SLC19A1 SLC1A1 SLC22A3 SLC2A1 SLC5A5 SLC6A1 SLC7A2 SLC9A3 SLCO1C1 SMAD3 SMAD6 SMARCA5 SMARCB1 SMURF1 SNX1 SOCS1 SOCS3 SOD3 SOST SOX4 SPARC SPHK1 SPHK2 SPP1 SPRY1 SPRY2 SQSTM1 SRF SSB SSTR2 ST8SIA1 STAP2 STAR STAT1 STAT2 STAT3 STAT4 STAT5A STAT5B STAT6 STEAP3 STING1 STK40 STX11 SYK TAF1C TAF4 TAS1R3 TBC1D4 TBK1 TBX21 TCF12 TCF3 TCF4 TEAD4 TET2 TFAP4 TFEC TGFB1 TGFBR1 TGFBR2 TH THBS4 THRA THRAP3 THRB TICAM1 TLR2 TLR3 TLR4 TLR5 TLR6 TLR7 TLR9 TMPRSS6 TNF TNFAIP2 TNFAIP3 TNFAIP8 TNFRSF11A TNFRSF18 TNFRSF1A TNFRSF25 TNFRSF4 TNFRSF9 TNFSF10 TNFSF12 TNFSF15 TNFSF18 TNIP1 TNK1 TNNI3 TP73 TPH1 TRAF2 TRAF3 TRAF3IP2 TRAF3IP3 TRAF6 TRAIP TRB TREM1 TREM2 TREX1 TRIM14 TRIM21 TRIM24 TRPM2 TRPV4 TXK TXNIP TXNRD1 TYK2 TYR TYROBP UBA7 UBL4A UCHL3 UCP1 UCP2 UGDH UNC93B1 UPF2 USP18 USP19 USP22 VASP VAV3 VCAN VDR VEGFA VIP VIPR1 VSIR VTN WNT3A WNT5A XDH ZBP1 ZBTB10 ZBTB16 ZBTB7B ZC3H12A ZC3H12C ZC3H14 ZEB1 ZEB2 ZFP36 ZMPSTE24 ZNF106 ZRANB1

Column: mmc2.xlsx-Sheet1-Unnamed_11
Caption: Supplementary Table S2
Genes (108): ACOD1 ADGRA1 ADGRG2 ADIPOQ ALDH1A3 APOL6 AQP9 ARG2 ATP1B1 BATF2 BMP6 C3 CARD6 CCL1 CCL11 CCL19 CCL3L3 CCL4 CCL5 CCR2 CCR5 CD274 CD40 CD5L CELSR2 CLEC10A CLEC4E CLIC5 COXFA4L3 CSF1 CTSS CXCL10 CXCL3 CYBB DAPK1 DUSP1 EBI3 EDN1 FAM107A FASLG FCER1G FGF1 FGL2 GBP2 GBP3 GBP4 GBP5 GBP6 GBP7 GLDN GNA14 GPR83 HCAR2 HCK HLA-A HLA-DOB IFI16 IFIH1 IFIT1 IFIT1B IFIT3 IFNG IL12RB2 IL15 IL17A IL18BP IL18RAP IL1B IL27 IRF1 ISG15 ITGA4 ITGAM LAMC2 LAT2 LCN2 LTB MMP12 NCALD NLRP3 NOS2 NTRK2 OAS1 P2RY1 PCK1 PDE7B PHF11 PRF1 PRKCQ PTN RGS1 RSAD2 RTP4 SAMHD1 SCNN1A SEMA3C SEMA4A SLC7A11 SLFN12L SLFN5 SPP1 TBX21 TMEM171 TNFSF10 TREM1 UBD VDR ZBTB16

Column: mmc4.xlsx-Sheet1-Supplementary_Table4_Upstream_prediction_by_ingenuity_pathway_analysis_of_RMA_tumors_treated_with_PD1_andtibody_and_or_romidepsin
Caption: Supplementary Table S4
Genes (602): ABCB4 ACE ACE2 ACKR2 ACOX1 ADA ADAM10 ADAM12 ADAMTS12 ADIPOQ ADORA2B AGER AGT AIM2 AIP AIRE ALOX15 ALOX5 AMBP APC APOE AQP1 AR AREG ARHGAP1 ARHGAP21 ARHGAP31 ARID2 ATG16L1 ATP6AP2 B2M B4GALNT1 BAG1 BATF3 BCL3 BCL6 BID BMP10 BMPR2 BPIFA1 BRD8 BSCL2 BSG BTG2 BTK BUB1B BUB3 C1QTNF6 C3 C5 C5AR1 C5AR2 CA2 CACNA2D1 CARD9 CASP8 CASR CAVIN1 CBL CBX7 CCL11 CCL22 CCL5 CCND3 CCR2 CCR5 CD14 CD200R1 CD300C CD44 CD47 CDKN1A CDKN1B CDKN2A CEBPA CEBPB CEBPD CEBPE CFB CFH CFTR CHUK CIITA CIRBP CISH CITED2 CLCF1 CLEC10A CLEC1B CLEC4E CLIC4 CLOCK COL11A1 COMMD3-BMI1 COP1 CREBBP CSF1 CSF3 CSF3R CTCF CTH CTNNB1 CTSB CXCL2 CXCL6 CXCR2 CYP19A1 CYP27B1 CYP4A11 DDIT3 DICER1 DMP1 DNASE2 DOCK8 DTNB DUSP1 DUSP11 DUSP9 DYSF EBF1 EBI3 EGFR EGR1 EIF2A EIF4E ELANE ELF3 ELOVL3 ENPP1 ENTPD1 EPAS1 ERAP1 ERBB2 EREG ERFE ERO1A ESR1 ESR2 ETS1 ETS2 EXT1 EZH2 F2 FABP4 FASN FBXW7 FCGR2A FHL2 FKBP10 FKBP5 FLT3LG FOS FOXO1 FOXO3 FRS2 FST FUT4 FUT7 GABPA GADD45A GATA2 GATA3 GATA6 GBP2 GDF11 GFRA2 GHR GJA1 GLI2 GLRX GNB1 GNB2 GNG13 GNG7 GPD1 GPNMB GRB10 GRB14 GRN H2AZ1 HAS1 HAS3 HAVCR2 HDAC7 HIF1A HIF3A HMGN1 HMOX1 HNF4A HOXA10 HOXA13 HRH3 HSF1 HSF2 HSP90AA1 HSPA8 HSPB1 HSPD1 ID1 IDO1 IFIH1 IFNAR1 IFNB1 IFNG IFNGR1 IFNLR1 IGF1 IKBKB IKBKE IKBKG IKZF1 IL10 IL10RA IL11RA IL12B IL13 IL13RA2 IL15 IL17A IL17C IL17F IL17RA IL17RD IL18 IL1A IL1B IL1R1 IL1R2 IL21 IL22 IL22RA2 IL23A IL27RA IL2RG IL33 IL33R IL36A IL36G IL36R IL4 IL4R IL6 IL6R IL7 INPP5D INSIG1 IRAK3 IRAK4 IRF3 IRF4 IRF5 IRF6 ITGB2 ITPR2 JAK1 JAK2 JAM2 JUN JUNB JUND KCNE3 KDM1A KHSRP KITLG KLF11 KLF2 KLF4 KLHL13 KLHL9 KRAS KRT17 L2HGDH LCN2 LDLR LEP LEPR LGALS3 LGALS3BP LGR5 LIPE LPL LRAT LRP5 LRPAP1 LTB LTB4R LTBR MALT1 MAP2K1 MAP3K8 MAPK14 MAPK7 MAPK9 MAPKAPK2 MAPKAPK3 MARK2 MAS1 MAST2 MAT1A MAVS MBIP MDC1 MDK ME1 MED14 MET MIF MKNK1 MMP1 MMP10 MMP9 MMUT MPL MRTFA MRTFB MSR1 MSX1 MSX2 MTF1 MUC13 MVP MYBL2 MYC MYD88 MYF6 NAGLU NAMPT NBEAL2 NBN NCOA2 NCOR2 NCSTN NEIL2 NEUROD4 NFAT5 NFATC2 NFE2L2 NFIL3 NFKB1 NFKB2 NFKBIA NFKBIZ NHERF1 NKX2-1 NKX2-3 NKX3-1 NLRC4 NLRP3 NOD2 NODAL NOP58 NOS2 NOTCH1 NPAS2 NPC1 NPM1 NPPC NQO1 NR1H2 NR1H3 NR3C1 NR3C2 NR5A2 NRAS NRIP1 OGA OGG1 OGT OPA1 ORAI1 OSM OSMR OSTM1 P2RX4 P2RY4 PAWR PDIA4 PEBP1 PER3 PGD PGF PGLYRP2 PGR PHLPP1 PIAS4 PIK3C3 PIK3CG PIK3R1 PIN1 PKD1 PLA2G2D PLAU PLCB4 PLCE1 PLCG2 PLG PLK2 PLK4 PLP1 PNPLA2 POR POU3F4 PPARA PPARD PPARG PPARGC1A PPIF PPP5C PRDM1 PRDX1 PRKCA PRKCI PRKD1 PSEN1 PSEN2 PSMB11 PTCH2 PTEN PTGER4 PTGIR PTGIS PTGR2 PTH1R PTPN1 PTPRE PTPRJ PTX3 QKI RAE1 RAG1 RANBP10 RARA RARB RBPJ RC3H1 RELA RELB RETSAT RGMB RGS1 RGS10 RGS18 RHEB RHO RIC8B RIPK1 RIPK2 RIPPLY2 RNASEH2B RNF31 RNF43 RORA RORC RPL13A RPS14 RPTOR RUNX1 RXRA RXRB S100A8 S1PR4 SAA1 SAFB SAMSN1 SASH1 SATB1 SAV1 SCD SCGB1A1 SCTR SDC1 SDC4 SENP1 SENP3 SERPINE2 SGK1 SGPP2 SIGIRR SIRT1 SIX1 SLC13A1 SLC22A3 SLC25A13 SLC30A7 SLC39A8 SLC6A3 SLC7A2 SLC8A1 SMAD2 SMAD3 SMAD4 SMAD7 SMAD9 SMARCA2 SMARCA4 SMARCB1 SMARCC1 SNAP23 SOCS1 SOCS6 SOCS7 SP1 SP7 SPI1 SPIB SPINT2 SQSTM1 SRA1 SRD5A1 SRF SSB ST13 ST8SIA1 STAR STAT1 STAT3 STAT4 STAT6 STING1 STK38 STK40 SYK SYNPO SYTL4 TAF4 TAL1 TANK TAP1 TARDBP TBK1 TEAD4 TERF1 TFAP2B TGFA TGFB1 TGFBR1 TGFBR2 TGIF1 THBS4 THRB TICAM1 TICAM2 TIPE2 TIRAP TLR2 TLR3 TLR4 TLR5 TLR7 TLR9 TNF TNFRSF10A TNFRSF1A TNFRSF1B TNFSF12 TNIP1 TNNI3 TNR TP53 TP63 TP73 TPSG1 TRAF3 TRAF3IP2 TRAF4 TRAIP TREM2 TRG TRIP12 TRPA1 TRPM2 TRPS1 TRPV4 TSC1 TUBB1 TXNDC5 UBE3A ULBP1 UNC5B UNC93B1 USP22 VASP VAV3 VCAN VDR VPS33B VSIR VTN VWF WLS WNT3A WWOX YAP1 ZBP1 ZBTB16 ZC3H12A ZC3H12C ZEB2 ZFP36 ZFPM1 ZMPSTE24 ZNF106
